Source: Rummagene, which extracts columns of genes from supplementary tables. Genes are given as human symbols even where the study used another organism, and not in the table's order.

Genes (18): ALOX5, ALOX5AP, AQP9, C3AR1, CSF3R, CXCL1, FGR, FPR1, IGSF6, IL1B, MMP9, MYO1F, NCF2, NCF4, P2RY13, PTAFR, SLC11A1, TLR2
Column: ijms-27-00136.nxml-Table_1-Gene

Paper: PMC12786049
